Paper: PMC12401366
Gene lists read by software from the paper's tables and supplementary files (Rummagene). Names were converted to human gene symbols, whatever the organism studied; row order is not kept.

Column: medi-104-e44174.nxml-Table_1-Target_genes
Genes (10): LPL, ACLY, APOB, APOC3, PCSK9, HMGCR, NPC1L1, LDLR, PPARA, ANGPTL3

Column: medi-104-e44174-s002.pdf-1-Drug_target
Genes (10): ANGPTL3, LPL, APOC3, LDLR, APOB, NPC1L1, PCSK9, CETP, HMGCR, PPARA
